Paper: PMC5521079
Gene lists read by software from the paper's tables and supplementary files (Rummagene). Names were converted to human gene symbols, whatever the organism studied; row order is not kept.

Column: 12935_2017_441_MOESM3_ESM.docx-0-Gene_Symbol
Caption: 2, Fig. 1a. Gene expression profiles showed 180 probe sets that were up- and 22**3**  Additional file 3: Table S1. Differentially expressed genes between group 1 (Tumors Jed49_MN, Jed36_MN) versus group 2 (Tumors Jed04_MN, Jed18_MN, Jed34_MN, Jed40_MN)
Genes (259): UGT3A2 SLC12A2 ISYNA1 PLCL2 COX6C PIK3C2A KCNMA1 SAMD12 DNAJC6 KCNJ13 KCND3 CDON ESYT3 SNX14 SLC6A1 HEBP2 VAT1 SYNDIG1 H2BC21 PCP4 KLRC2 HYAL1 AUTS2 F11 SIAE CXCL12 EEIG1 SERPINA3 TCEAL2 AFF2 KLKB1 SERPINB8 TOX ATL1 AHCYL2 PRICKLE2 UTRN FRRS1L UBE2J1 DGKE NUDT11 ITGA11 PLAGL1 TBX18 KCNB1 NDUFA1 CLYBL ZBBX GSTM3 MAP3K5 SLC22A8 TMEM50A GABRQ DHRS2 PRRX1 WNT6 MYLK4 AMOT SYNPO2 FBXO32 CALML4 HSPB8 SCD UFL1 CDH3 OGDHL MEOX2 TENT4B CRIP2 XRN1 SORCS2 STK33 TEK PPIL4 CCR9 REV3L CEP162 GABRB3 DLG3 HIVEP2 ADAMTSL3 SLC29A4 LGALS1 GPR180 FBXL4 RELN TLCD4 IGFBP5 TSPAN13 NAV1 FZD3 HIVEP1 SERTAD4 TNFSF10 RPS6KA2 NRG1 CYP4B1 PRKAA2 SYTL5 MEDAG DUSP18 TEX15 TAS2R20 SMAD9 SLC16A9 SLC16A12 VPS4B LRMDA DOP1A PRDM6 PEA15 BMERB1 CFAP47 MPC1 STXBP1 DECR1 VLDLR DSEL SMAD4 MRAP2 TMOD2 UBR4 AKR1E2 NKIRAS2 MYO5B CHCHD10 GOT1 MXRA8 TIMP3 MED23 TMEM106B HSPH1 RBMS3 MXRA5 CCN4 RBP4 GRB14 MEX3C SPATA6 PRKG2 OLFM4 SALL4 TACC1 WDR7 IQCK DAPK1 SPON1 CMKLR2 PLEKHG4B LTBP1 IGFBP6 SLC6A16 BPIFA2 ZNF292 MN1 KATNAL1 PODN SIPA1L1 CERS4 B4GALT4 SLC1A4 SGCE GABRA3 ETNK2 UCHL1 CPEB2 CD200 TXNL4A HINT3 PREP ZC2HC1A PLPP3 CARMIL1 DOCK9 MAPK4 ADGRL2 DHRS11 SENP6 POPDC1 GDF10 PEAR1 EXT1 PLEKHG2 CALB1 NUP43 KIF1B OSTM1 CEP126 KLHL28 NXF3 NDUFB5 MRO MANEAL AR MFGE8 RHOU FAT1 CDC42EP3 PLP1 IL2RA SIGLEC8 FMN2 ADGRE1 ARNT2 LRP1 RBM46 NDUFA2 KLRC4 FBLN7 HIGD2A SERPINF1 SNX9 AGR2 BTBD8 ATL3 KCNJ8 TUBA1A GPNMB CA2 CD207 STPG1 SLC38A3 RWDD4 MFAP5 DYNC1H1 ZSWIM5 FYN QSER1 TMEM176A DLL1 ACTMAP PTPRU MAP7 PKDCC FGL2 RSBN1 TNNT2 MYO1D CHORDC1 ORC3 SNTG1 JCAD TMEM25 RPS21 TGFB3 ARHGAP20 APOL1 PTP4A2 LCNL1 LRRN1 HBS1L MAN1C1 ARHGEF26 DENND5A DBP STMN1 ELOVL4 SHPRH SEC14L2
